Paper: PMC9388673
Gene lists read by software from the paper's tables and supplementary files (Rummagene). Names were converted to human gene symbols, whatever the organism studied; row order is not kept.

Column: 41698_2022_300_MOESM3_ESM.xlsx-ST_6-Differentially_expressed_genes_for_the_clusters_of_different_immune_cell_subsets_related_to_Figure_3
Caption: and visualized using the uniform manifold approximation and projection (UMAP) algorithm (Fig. 1a, Table **S3_ST.1**)  Supp Data
Genes (770): CYTIP, ELL3, SYNE2, ISOC2, IRF7, H2AJ, MPST, CTSW, HSPA1A, SNX11, RSAD2, CAMK4, CTSC, UCP2, CALU, SRM, RPN2, ZNF331, COL9A3, PITPNC1, CD3D, JUN, GBP2, SCARB1, P4HB, KDM6B, RNGTT, SLC2A3, GIMAP7, TXN, EEA1, CD5, RGS11, SEC61A1, LOC102724971, AHNAK, CKS1B, HCST, RFC1, PEBP1, HSPA5, ID1, ACY3, MARCKSL1, ELL2, TACC3, GYPC, LDHA, FCRL3, RHAG, LGALS1, PLAC8, CXCR3, AHCY, PDCL3, IFITM3, ICAM1, S100A8, FCRL2, NCLN, TTC39C, PRPSAP2, MIF, CD2AP, GUK1, DDIT4, JCHAIN, NINJ1, ZFP36L2, LIMS1, SAT1, RASL11A, ADA, SPCS3, CKLF, FYB1, TCF4, OAS3, GSTP1, TTN, GLRX2, SRPRB, NIBAN1, PDZD11, CCDC167, RGS10, TMED2, ZBTB38, GZMK, LMNA, TLE5, CIB1, COL19A1, NR4A1, ARL4A, CD48, GEM, CDKN1A, GLA, DERL1, IL2RA, LGALS3, FLOT1, TNFSF9, CDCA7, GSTM2, PSAP, TESC, RILPL2, ITGB2, TRABD, CAPG, YWHAH, DYNLL1, ITGB1, S100A10, ACP5, PLIN3, TUBB3, IL2RB, GAK, SH2D2A, TNFSF10, PTTG1, STOM, BPNT1, S100A11, GZMA, IFI27L1, KLF3, CDC20, YBX3, SEC13, CCDC50, CALM3, MANF, CD151, BIRC3, SMIM14, GSN, IL7R, TFRC, STAT1, SLAMF1, LEF1, TIMM17A, ATIC, NICOL1, FAM107B, PDE4B, TCL1A, SESN1, DUSP4, ALOX5AP, TNFSF8, PIK3IP1, BMP2K, CREM, ARL4D, APLP2, HSPA6, PDIA4, UBE2C, MX2, CUX1, SIRPG, SPCS2, MMADHC, IFI44, CD58, ANXA2, ZNF296, STMN1, HNRNPAB, AOAH, MCM7, PPP1R10, ORC6, THOC2, SLC38A2, TRIB1, MYBL2, BID, KIF22, TGIF1, CCDC88A, CDKN3, OPTN, TNF, ANXA4, CD4, NHERF1, TLN1, SUB1, FCHSD2, CD70, ZAP70, TRADD, PRDX4, FKBP11, IFI30, IFI35, RHEB, EIF4A3, MX1, ANKRD28, CDK2AP2, LAP3, SSBP2, XCL2, BEX3, GINS2, MZB1, H2AZ2, CMC1, DNAJB1, VAMP5, MT1X, VPS37B, MAGEH1, SEMA4A, TP53INP1, NFKBID, TIGIT, GABARAPL1, NANS, CD180, CPEB4, MAL, FLT3LG, NUCB2, TENT5C, KLRD1, SLA, RAB31, LCK, TXNL4A, DENND2D, FYN, JSRP1, IL32, CKS2, TXNDC15, TXNDC11, ATP1A1, AIMP2, TRAF4, NKG7, GNLY, GMPPB, ABRACL, PRDM1, TPST2, TXNDC5, TERF2IP, IL4R, MYC, DDOST, GNG2, ERGIC3, IFITM2, MGLL, MYDGF, EHMT1, NUSAP1, BST2, CLEC2D, CD83, SEC61G, DMXL1, DEF8, HPGD, SKIL, ALDH2, PLAAT4, GBP5, CRIP1, SKA2, NAPSA, FGR, TECR, RASSF6, CD99, FNDC3B, CRTAM, ENTPD1, TOP1, MAZ, CD82, TMED10, CD27, IRF8, QPCT, EGR3, SAMD9L, LMAN1, HSPD1, TPX2, CD24, SPTBN1, CMPK2, KLHL6, ATP5MC1, DOK2, SPINK2, HCK, CHMP1B, SOCS1, TSPAN13, KLF6, MNDA, GOT1, PMVK, PHPT1, TUBA1C, PEG10, GAS6, OAS1, RHOB, FCER2, AICDA, HMGB2, SEC11C, BIK, WDR74, PIM3, H1-10, SOCS3, PSIP1, CLDND1, TNFRSF4, OSBPL10, SEL1L3, CORO1B, FDPS, SEC61B, MME, ENO1, NDUFC1, PIM1, HSPE1, STING1, BTG2, SH2D1A, IFIT3, PELI1, CD3G, IMPDH2, ZEB2, SVIP, LPP, AP2S1, DDX21, IGFLR1, SSPN, ADGRG5, LITAF, CCND2, CD2, NGFR, APMAP, SH3BP1, CR2, COTL1, POLR2H, GPR18, MACROH2A1, GCHFR, DUSP23, ZFP36, TAGAP, RGS13, ITGAL, NEIL1, KLRB1, IL21R, JUNB, CCL5, FLNA, DNAJC1, LY9, HYI, BHLHE40, HSH2D, SUGCT, TUBB2A, GRAMD1C, PRKCH, S1PR1, ISG15, CTSH, CTSA, IFI27, OSTC, TSPO, MT2A, OGG1, HERC5, HSP90B1, TIMM8B, SEC14L1, GIMAP4, S100A6, PPP1R15A, BCL11A, SKAP1, SSR3, SEL1L, NRROS, ANXA1, GNAS, COPE, KPNA2, PDIA6, GZMM, XBP1, ODC1, TK1, GLUL, FOS, CLEC2B, HOPX, SGK1, HSPH1, TOX, GAPDH, SDE2, RGCC, CCDC85B, DNMT1, TNFAIP3, IFI6, HMGA1, IFIT2, PCNA, SELENOS, BIN2, TIFA, SLBP, DUSP2, TKT, ITGAE, TYROBP, H2AZ1, SMC6, ANXA11, CD72, ROMO1, GMDS, PARP14, DCAF12, ISG20, RASGRP3, B9D1, HMMR, RNASE6, IKBKE, TNFRSF18, FAM3C, BAG1, TXN2, TRAPPC2L, MAD2L1, PSME2, FKBP2, TMEM156, DUSP21, CALR, BCL2L11, PYM1, SELPLG, BACC1, ZNF593, SPATS2, DAAM1, CD81, H2AC11, SDF2L1, ZWINT, TMEM59, GLRX, KYNU, GRHPR, EPRS1, NFKB1, TXNDC17, CTLA4, CLPP, HSPB1, DHRS9, PRCC, PDE4D, PARP9, HLA-C, CHMP2A, HMGN2, MT1E, EBI3, DUSP1, CD8A, CCL4, COCH, DDB2, CD8B, CENPM, GBP4, CHPF, ITM2C, PLSCR1, GCSAM, TUBA1A, ACTG1, BCAR3, LYAR, HDLBP, HMGB3, RABGAP1L, SRGN, GRN, NR4A2, OASL, MYL6B, CD69, NR4A3, PRF1, EAF2, RAB33A, CENPF, RGS21, H1-2, RANBP2, UBE2G1, ALG13, LY6E, IDH2, PDIA3, AIM2, COX5A, CXCR5, IFI44L, RFTN1, FBXO6, ERP44, AQP3, H2AX, ADI1, HDIP1, MACROH2A2, TNFRSF1A, NFKBIZ, BACH2, WARS1, SUSD3, APOBEC3H, NCOR2, TMEM258, VAMP8, SAMSN1, JPT1, AKR1A1, PRDX2, CPNE5, IER2, MCL1, NIN, USP12, GPR183, RNF213, DBI, ACTN1, ARPC1B, RPN1, EGR1, SSR4, SMC4, LIME1, RGS16, CD247, PPM1G, SCIMP, ANXA5, KDELR2, CLIC4, FCER1G, UBE2L6, PRDX3, HINT2, AURKB, PPA1, GZMB, MTHFD2, DEK, PRDX1, LAT, DUSP22, PPIB, SHMT2, PLPP5, SLC2A5, PABPC4, ICAM2, CXCL10, ASAH1, SCPEP1, CISD3, ATOX1, NCAPG, RBBP6, CARD16, SPOCK2, SERPINA9, IRF2BP2, POU2AF1, BATF, ATP5PF, TUBB1, CD28, ERLEC1, MYO1E, S100A4, HSPA1B, CST7, IGF1, NDUFS8, ZYX, SELL, VIM, SAMD3, NME1, RPS27L, IFIT1, BCL7A, FCRL4, SHCBP1, HM13, EIF2AK2, FCRL5, KMT2A, FEN1, KLF4, RGS1, CD244, CEMIP2, LEPROTL1, NFKBIA, PPP1R14A, PGLS, GK, IGLL5, RGS2, TCF7, CILK1, STAG3, PRDX6, TUBB, UBE2J1, NEK6, NOSIP, SIL1, CD3E, DNPH1, CD7, ZBP1, PHACTR1, PIKFYVE, LMO2, GMNN, DERL3, LGALS12, PASK, FABP5, HMCES, SELENOK, CHST2, SH2D1B, CCL3, FOSB, FAM177A1, RORA, PHF19, BCL2A1, MIMS1, MRPS6, SATB1, CPNE3, ACTB, MRPS34, TPM4, TNFRSF13B, PYHIN1, ICOS, SLC7A5, ATP5MC3, LTB, SAR1B, FOXP3, CD86, CFLAR, LMNB1, DUSP5, RRM2, FBLN7, ITM2A, FASLG, SPN, MTSS1, TYMS, PPIF, TNFRSF17, CCR6, NCOA7, HNRNPLL, PAPSS1, CCR7, RASSF2, LDLRAD4, RPIA, CD38, MS4A7, MKI67, ANKRD37, CRELD2, CREB3L2, MATK, LCP2, MAP4K4, VOPP1, AIF1, UQCRQ, PLEK, WDFY4, EPSTI1, TIMM13, TUBA1B, RGS12, SLAMF7, XAF1, PLD4, PARK7, SLC38A5, IFITM1, GBP1, XCL1, UQCRH, NCR3, BIRC5, CTBS, ATF7IP, LAIR2, EBF1, TMSB4X, EHD1, COMT, IRAG2, SURF4, THEMIS2, GARS1, H3C10, CCNB2, RRBP1, AARS1, ID2, IRF1, CASP3, ALG5, RAB30, AREG, HERPUD1, CD1C, COPZ1

Column: 41698_2022_300_MOESM3_ESM.xlsx-ST_6-Unnamed_6
Caption: and visualized using the uniform manifold approximation and projection (UMAP) algorithm (Fig. 1a, Table **S3_ST.1**)  Supp Data
Genes (1068): CD300LF, CCL8, PTPN7, RAB25, C1QA, SLC7A7, TSTD1, NREP, CD1E, GAS6, TCL1A, SNCA, CYRIA, OCIAD2, GYPC, GZMB, CD8B, NR4A1, UCP2, HSP90AA1, TBC1D8, CD79A, ARHGAP29, DENND2D, CHCHD10, FAS, CHST12, NT5C3A, LRRK1, GSTM2, TRAF3IP3, LILRB2, CST7, SOD2, ZAP70, ANXA3, BIRC3, NCR3, ITM2C, RETN, SLC40A1, FCER1A, CCND3, SHANK3, NR1H3, ISG20, P4HA1, AKR1C3, PSIP1, IFI44, APLP2, TFPI, HCST, CD36, LILRA1, VIM, PPA1, RPS27L, HSP90B1, IL18, DNPH1, WARS1, HSPA1A, WDFY4, CDC42EP2, CYP27A1, TTC38, IKZF3, HERPUD1, CD28, ACAP1, HLA-DPA1, XPNPEP2, GBP4, UNC119, CMTM6, EEF1A1, RIN1, SLC43A3, CAT, TCF4, SH3YL1, INTS6, C19orf33, ST3GAL1, EIF4A2, TXNIP, GBP1, C3AR1, LAT, CD84, TRAF4, RHEX, FGR, PASK, ITGA2B, CD300A, PRKAR2B, ATP13A3, ANXA1, FCN1, SECTM1, APP, PDLIM7, CXCL16, OTOA, PHACTR1, MT1X, HMGA1, CD99, RBP7, PNP, MAST4, P2RX7, ATP1B3, LGMN, HCK, CDC25B, DNASE1L3, SUSD3, EVI2B, CDH23, STAMBPL1, PAG1, SYTL1, JUNB, MXD3, IL2RB, CD79B, TLR10, PPP2R5C, SH3BP5, TESC, PECAM1, CMC1, ZFP36L1, IER2, IFIT2, MAGEF1, KCNMA1, IRF8, GAPT, ANXA4, IFRD1, LATS2, CHST7, ACRBP, PDZK1IP1, MT-CYB, TENT5A, GATA3, SPRED1, VWA5A, ALOX5AP, ENHO, LYZ, NEURL1, BTN3A1, NUS1, IER5, LRP11, UBE2J1, HSPE1, EMP3, NRP1, MYC, FOS, ID3, RNF144B, SH3BGRL2, KLRF1, RASGRP2, SLC2A1, CALR, TUBA1B, LYN, PF4V1, CD38, RGS1, C1orf21, IL15, MARCO, CDKN1C, MCOLN2, MID1IP1, BZW2, TIMP2, PTMS, SIGLEC10, CNN2, FPR1, SLC38A11, FCHSD2, ETS1, DNAJB1, LRRC25, CCR7, RAC2, CCDC107, TCF7, DOK2, MAP4K1, FCRL6, FLNB, PTP4A3, GNGT2, HLA-DMB, FRY, HAVCR2, S100A12, CPVL, CTSC, HLA-DRB1, MT-ND4L, MAP3K7CL, RCAN3, GZMK, SKAP1, P2RY13, DAPP1, PRDX2, DUSP11, OPTN, LRP1, GTF2B, CYP1B1, PTPRCAP, GADD45B, APMAP, ZFP36, TUBA1A, ASPH, RABGAP1L, DUSP21, REPIN1, PRDM1, CTSA, CYTIP, ARRDC4, KLF7, H3C10, PPM1K, SLC7A11, SERPINF2, TIMP1, SPTBN1, CAVIN2, ZBTB38, ITGB3, PRKAB1, PPP1R14B, KLRB1, CTSV, BEX4, JCHAIN, CXCR4, CBFA2T3, FTL, ASGR2, MOB1B, H2AZ1, HLA-DRB5, CLEC10A, XCL1, NFE2, P2RY8, CD247, ESAM, HSPA6, SLC38A1, PSME2, GIMAP7, LDLRAD4, HSPD1, LAMP5, CTSB, H1-10, HBB, KRT8, PRDM11, NDE1, SYNE2, CD63, HSPA5, FUCA1, ICAM3, MPP1, RGS21, DMXL2, GLMP, NIBAN3, ABCA1, AHR, MCM7, DDB2, CUX1, SH2D3C, INPP4B, MGAT4A, CD86, ATP1B1, KLF3, SAT1, RORA, GCSAM, SORL1, NAAA, EML4, SLC25A33, SH2D1A, C5AR1, VAMP5, HRH2, UPK3A, CLEC1B, SCARB2, MSR1, DERL3, CYCS, HMGB2, ITGAM, SLC11A1, GNLY, CDKN2D, SMC4, LGALS2, CXCL1, CEACAM3, MAL, MYL9, SMPD3, IL6ST, PPIC, ANXA2, APOBEC3G, IL7R, PID1, MARCKS, JAK2, TUBA1C, CAMK4, RESF1, NFKBID, KLF4, VSTM1, HYI, STK17A, MT2A, SUSD1, FRMD4B, MGST1, MAP3K8, LEF1, ABHD5, TIGIT, LCP2, RAB27B, RRAS, FABP5, CD1C, PDIA6, KIF2A, TSC22D1, CASP5, MFSD11, IGSF6, LAPTM4A, SMIM3, FOLR2, ACTN1, SERPINA12, CHST15, ITGA6, LGALS3, MIF, CD2, SCIMP, CCDC88A, LAP3, CNST, GNG11, LGALS3BP, ATF3, SLC25A52, MPIG6B, CKS1B, SIDT1, SAMHD1, UPP1, TLE5, CD69, RHOF, SIGLEC1, VPREB3, CDC14A, BCL2A1, RAPGEF2, TSPAN13, AIF1, XCL2, CCDC50, TRAM1, NDRG2, FXYD3, S100A4, CD6, APOC1, PPBP, SERPINB9, RPS5, NUCB2, GZMM, S100A6, SIDT2, NAMPT, INSIG1, BCL11A, TOR3A, FGFBP2, SCML4, CD3E, GPBAR1, PADI4, CLU, TMIGD2, CX3CR1, STOM, PTPRE, LDHA, ATP13A2, CD9, CD7, MS4A7, IL32, PLTP, LY6E, TNFSF10, MANF, GRAP2, RPSA2, SLC25A51, MZB1, RNF149, TBC1D10C, TNFAIP8, PDK4, PTCRA, DUSP6, HOPX, ADISSP, FYN, ARPC5L, ATF5, CYB5R3, BLNK, RPL5, HGF, TPM1, MEF2A, RAB11FIP1, UBE2K, CD3G, MAML2, RPL3, PGM2, DCTPP1, GSN, ICAM1, CITED2, PTPN22, LTB, PTPN6, BID, CD163, MMP9, IFI44L, CALHM2, IFT25, CIITA, IL21R, CRIP2, TAP1, MT-ATP6, CCL4, SWAP70, POU2F2, ARRDC3, CD1D, LMBRD1, UGCG, SESN1, DUSP2, STXBP2, SCN1B, SYNGR2, CDA, ACTB, HLA-DPB1, ALDOA, PPP1R14A, ERN1, AMPD2, IFIT3, HDAC9, FCGR2A, CEP78, MS4A6A, MBNL2, PLAAT3, CLEC4A, ATP2B1, MS4A4A, BATF3, CTSD, LILRA5, RPL31, TUBB1, RPL32, C1orf54, HLA-DOA, MX2, FXYD7, THEM4, ANXA6, AKR1B1, CXCL8, MARCKSL1, CALHM6, PRF1, TREML1, VMP1, CLEC2B, FOXP1, SLC25A5, LCN2, SH2D1B, NRROS, TMEM40, SPIB, MTSS1, PARP14, TNFSF13B, RBBP6, ADAMTSL4, ELF3, P2RX1, CTSW, DAB2, EIF4E, CEBPD, ZFP36L2, FTH1, S100A10, DUSP1, CCL17, PRKACB, TMC8, CD14, PLD4, OAS2, ADM, FCMR, PHTF2, MMD, CCL5, CDK2AP2, HERC5, HK2, SGK1, SCARB1, STX11, ITGA4, PYHIN1, B2M, MMP7, MYOF, TNFRSF21, LEPROTL1, CORO1B, S1PR1, HLA-DQA1, LMAN1, TENT5C, CA2, EPSTI1, TMEM14A, SERPINF1, CYB5A, ZNF683, BLVRB, CR2, NMB, CXCR3, CD72, SIT1, GLUL, H4C3, SOCS1, KIR3DL2, SYTL3, RAB3A, HELB, PRCP, FAM110A, COXFA4L3, DBI, HLA-DQB1, IFI6, CD74, ITGB7, ACTG1, MS4A1, OFD1, CACNA2D3, CXCL10, CD8A, RGCC, EMB, SERINC2, MTMR11, ABI3, IFITM1, FCGBP, PROK2, CD180, GPR155, ICAM2, H2AC6, CD40, PTGDS, HES4, KLF6, NFKBIZ, FN1, EZR, SBNO2, SLC2A3, PON2, C1QC, IFI30, F3, TMEM39A, SLC2A6, IFNGR2, CST3, CD96, ALDH2, NAPSA, NAP1L1, MYD88, NELL2, KLF2, LIMS1, CPPED1, PLEK, GNS, HVCN1, SPOCK2, LST1, IFITM2, SLC31A2, STAT4, PIK3IP1, ID2, FBLN2, ITK, REL, C1orf162, VCL, OAS1, MAF, PERP, SINHCAF, PABPC4, ASGR1, GZMH, GABARAPL1, S100A16, IFITM3, THBS1, UTRN, TNFRSF18, RPSA, C12orf57, ZFAND5, SVIL, ZEB2, TSPYL2, NOPCHAP1, GP9, VOPP1, MRPS24, CD55, SYNE1, SERPINA1, LYPD2, TCTN3, BRD2, BRCA2, AKAP19, TNFRSF4, CSF1R, NLRC3, PSAP, ARHGAP15, FCGR3A, XBP1, MATK, RUNX2, TNFSF13, RGS2, FCGR2B, HS3ST1, PGRMC1, CD300C, CCL22, AQP9, CISH, METTL21A, BCL11B, ZC3HAV1, PTTG1, LDHB, FCRLA, CSF2RA, DDIT4, GCH1, SPON2, LAIR1, ADAM9, PHF19, ADGRG1, G0S2, SLC44A2, KRT19, LTA4H, HLA-DMA, LILRA2, CDCA7L, STAB1, KCTD12, PPT1, CLEC2D, EEIG1, TAGAP, CXXC5, CCL4L2, TPM2, CLEC4F, TGFBI, RRP12, RPLP0, MYL12A, TXN, RAP2B, NEDD9, FAM13A, RNASET2, PCNA, CLIC3, HPGD, MGP, TBX21, TUBA4A, SARAF, SPN, SNX9, IVD, MGLL, JPT1, SCT, MAFB, RNASE1, HSH2D, IFNGR1, CMTM5, BTG1, PDE4B, GOLGA8B, S100A9, C1S, BIN1, TMEM8B, MTHFD2, TTC16, RHOB, HK3, ARL4C, AQP3, CDKN1A, STAT1, HMGN2, MCEMP1, CHD3, LILRB4, ATP2B4, APOBEC3A, TC2N, CLDN4, NNMT, MAPKAPK3, LBH, PLXDC2, MCOLN1, C1QB, EIF4A3, EGLN3, HLA-DRA, GBP5, RALGAPA1, JUN, TGFBR3, SEL1L3, CALM3, GPX2, IL3RA, RAP1B, AHNAK, PRSS23, CKB, MYOM2, MMP12, SMARCD3, ADGRE5, SDF2L1, SOD1, ZNF296, ADGRE3, GNG7, PELI1, SLC7A5, IL18R1, TPM4, RPL34, HSP90AB1, DNASE2, PAICS, GIMAP4, RGS10, LYAR, NINJ1, MEF2C, YPEL5, B4GALT1, TPPP3, CYB561A3, PHC2, PLAC8, CD27, HSPA8, SNX3, ADAM8, RAB29, SCGB3A1, ANPEP, DNAJA1, ANKRD10, NPC2, CTSL, NLRP3, F13A1, G3BP2, RGL4, ST8SIA4, GRSF1, YWHAH, RHOC, RPS19, PLPP1, PF4, PIK3R1, SIRPA, SELPLG, ADAM28, PIK3AP1, COTL1, APOE, EVL, PILRA, ADAP2, CLDN1, EGFL7, DAPK1, HMGN1, SPINT2, VCAN, TNFRSF25, LRRC26, CAPG, TBXAS1, LAMP1, ICAM4, WFDC2, TSPAN4, CHN2, MRPL18, TTYH3, SLC20A1, FCER1G, CLDN5, UBE2E2, LAG3, PRKCH, ITGAX, PLAAT4, SLC25A53, SERPINA11, CSTB, AKR1B10, RASSF7, LILRA4, ACOT7, NRGN, KLRD1, S1PR5, SLFN5, THBD, CAMK1, PAPSS2, PLBD1, BCAS2, NCOR2, LGALS1, CNIH4, TFRC, PPP1R17, KIR2DL3, UBC, GK, KLF10, ERO1B, SPARC, MT-CO2, HLA-DQA2, CD81, FGD2, S100P, GNG2, STMN1, CREB5, TUBB, PCED1B, FKBP11, CLEC4E, ODC1, FGL2, CFP, GZMA, PRDX1, H2BC12, CLEC4C, ATP6V0E2, HSPA1B, CLEC12A, DUSP5, MT-CO1, SELL, FLT3, CD3D, RND3, NKG7, AFF3, VMO1, FCER2, LRPAP1, LILRA6, NR3C1, SPP1, TARS3, CD68, PLAUR, CCR2, TRABD2A, TCF7L2, SCN9A, IDH2, TMEM14C, CYFIP2, IRF1, SPINK1, IRF7, RASGEF1B, TNFAIP2, PTGS1, SLAMF7, TMEM260, HLA-DQB2, RUNX3, ITGB1, CHAF1A, HSPB1, CFD, MX1, PBXIP1, DGKA, JAML, CD52, LPCAT2, SAMD3, H2BC11, SLC25A37, ITM2A, GPR183, TAGLN2, PDLIM1, LAIR2, SH2D2A, GBP2, FCGR3B, PDCL3, ACP5, RUBCNL, CAMK2D, DSTN, EEF1B2, PPM1N, TSC22D3, NPM1, TLR2, IGFLR1, BEX3, FXYD1, TSPAN3, ABLIM1, SOX4, NCF1, TASL, FCGR1A, ISG15, PTGDR, HINT1, LIME1, ADGRE2, RIPOR2, IL2RG, CCL2, CD47, RNASE6, CGAS, SESN3, TMPO, HLA-DOB, UVRAG, PEBP1, S100A8, LITAF, LCK, PTGER4, FLT3LG, MPEG1, NOSIP, LILRB1, MT-ND6, HMOX1, LPAR6, ADA, PDIA3, C12orf75, POLD4, CD5, KLRG1, SLC12A6, PARVB, GUCY1B1, ASAH1, ARHGAP18, NET1, QPCT

Column: 41698_2022_300_MOESM3_ESM.xlsx-ST_6-Unnamed_12
Caption: and visualized using the uniform manifold approximation and projection (UMAP) algorithm (Fig. 1a, Table **S3_ST.1**)  Supp Data
Genes (574): DUSP11, DUSP1, ARL4C, OSER1, NR4A1, NME2, RGS10, FGL2, SLC2A3, HOPX, PTMS, CD55, MCM5, ZBTB38, ITGB1, GSTP1, N4BP2, CLEC2D, AOAH, CD247, CTSW, GPR65, SAMHD1, SELL, PLSCR1, CD7, CD72, LITAF, BIRC5, JCHAIN, PLAC8, SH2D1A, HSPA1A, SMC1A, DCP2, ASPM, DUSP2, ZNF292, C1orf162, KIR2DL1, NUSAP1, PLCG2, HSH2D, S100B, FCRL6, HBB, MCM4, ANXA2, GBP5, TMEM14C, TARS3, ALKBH7, CENPK, RNF213, LAG3, RASSF4, CENPW, LIMD2, CLDND1, CD8A, RGCC, KIFC1, IGFBP7, CAPG, HLA-DMA, KLRG1, FCER1G, TK1, MYH9, SLC16A3, CD38, SETD2, AARS1, CAPN12, LMNB1, TSPAN2, SIT1, CDC25B, HERC2, RASA3, APC, MT1X, IFITM1, TAGLN2, FOSB, MCM7, CHST2, CLSPN, PSME2, MX1, CD27, KLRC3, C12orf57, GATA3, TSPAN4, TUBB4B, KLRC1, PDE3B, RUVBL1, RPL4, EZH2, CD69, GNPTAB, MAPK1, HNRNPU, CMC1, STMN1, HTATSF1, UAP1, TUBA1A, IGFBP4, MATK, CD2, DDIT4, IFITM3, MCM6, IFI44L, EP300, IL18, HELB, MCM3, RABL6, LBH, ADGRE5, KIR2DL4, ANXA4, CKLF, NFKBIA, DTHD1, PIK3AP1, SLFN12L, H4C3, SHMT2, GOLGA3, SPTBN1, TXK, THEMIS, LMO4, SPON2, BTG1, GPR174, H1-3, INO80D, IL7R, CERCAM, NIN, AKR1C3, CACYBP, TUBG1, TACC3, BST2, CX3CR1, SLC5A3, RPL36A, RPSA, FANCI, QSOX1, BARD1, BOD1L1, CENPU, HLA-DRB5, GNAI2, HLTF, TRANK1, CD3D, XPO1, DUSP22, MAP3K8, ASF1B, HSPE1, ISG20, BRCA2, DUSP21, LGALS1, PRF1, HSPD1, SLC38A2, KIR3DL2, SLFN5, SMC4, KLRB1, LAIR2, TMEM87B, RPS8, DTYMK, BHLHE40, TRIM22, KIR2DL3, GPATCH8, LDB2, FGFBP2, TOPBP1, TKTL1, S1PR5, PRKCD, EP400, IFI6, A1BG, CLIC3, ITGAM, LSM4, NCAM1, UHRF1, TUBB, ARID5A, PAICS, PPP1R2, DNAJC9, C21orf91, GGH, DHTKD1, ACYP2, CEP78, MCM2, TCF19, CENPH, C12orf75, PHF19, BTG3, STAG2, HLA-DRB1, SLC25A37, DENND2D, VPS13C, FAM133B, XBP1, BZW2, SNRNP25, NFKBIZ, H2AZ1, FGR, KIF13B, TBCC, RRM2, PROK2, SLC25A5, GFOD1, CD3G, HERC1, CDK2AP2, LCP1, COL6A2, RPL39, SYPL1, TPT1, FKBP11, TOP1, NUCB2, CENPE, CANX, CCL4L2, LYST, TNFRSF4, PRKDC, UNG, KRT81, FOXP1, ITGA4, CENPF, S100A10, GGCT, ACAT2, NCOR2, LSM2, DDB2, BIRC3, RHOH, IFITM2, SPRY1, CDK1, PDE6G, BTLA, NGFR, TUBA1B, HVCN1, EIF5B, ANKRD36C, GAPDH, BBC3, HAVCR2, DEK, FCGR3A, CDKN1B, IFNGR1, HBA1, PTP4A1, HMGB2, MCUB, LGALS9B, MYOM2, HOOK3, RALGAPA1, MT1F, PYCARD, LDHA, PTGDS, TXNIP, SOX4, STAT1, NUF2, ICAM1, LGALS9, ZFP36, SIGLEC7, OAS1, FASLG, SPINK2, SPN, MAD2L1, PCM1, DOCK10, CXorf38, CARHSP1, SYNE1, INTS6, KLRC2, CD8B, KLRF1, H2AX, SYNE2, SEMA4D, RPS12, POLR2A, PRKD3, IER2, TOP2A, CCR1, RUNX3, SPTSSB, H2AJ, CCL3, TBC1D5, SLCO4C1, TMEM106C, TLN1, BACC1, PFN1, MLH1, TFRC, IRF7, MZT2B, EMB, ASCL2, ANXA5, H1-4, NASP, GZMK, UBE2C, GALNT2, RBBP5, TRAPPC6A, HLA-DQA1, IFI35, IMPDH2, RAMP1, ISG15, HLA-DRA, NUS1, RPS18, RTN4, CD3E, PPP1CB, CRY1, PTPN6, SMC2, TPM4, HMGB3, BEX3, SBNO1, NAP1L1, TPX2, SPTAN1, RELT, NCAPG2, AGK, XCL2, ZNF281, ZEB2, CARD16, ZNF638, H1-2, CDCA8, TTC38, SAT1, RBBP8, ATP2B1, GMNN, CD160, NRM, CGAS, RIPOR2, UGGT1, COTL1, ATM, GPR183, IKZF2, MASTL, GADD45B, MT2A, PRSS57, HELLS, HLA-DPB1, GZMB, SYTL3, CDKN3, EIF4EBP1, GZMH, CDC50A, IDH2, ZMAT4, NUMA1, GINS2, NSMCE1, CDK2, NR4A2, ATAD5, ITPR2, IL32, S100A6, PRDM1, SYNGR1, TYMS, S100A4, EIF3G, MTSS1, ZFP36L2, KANSL1, ACTN4, GOLGB1, TIMELESS, TIGIT, PDE4D, DAAM1, BIRC6, PATL2, SERPINE2, ZNF331, DHFR, GSN, RPL13, GSTM2, ENO1, XAF1, LTB, CDC42EP3, F2R, DNAJC10, ATAD2, CD52, NUCKS1, SNX27, TIMP1, RFC2, HLA-DPA1, CENPM, DUSP12, GBP2, IL2RB, ANP32B, LAT, IRF8, FCMR, CDC27, LDLRAP1, SATB1, PTPN12, MYO9A, CCL5, GMCL1, TMEM184C, TCF7, CRTAP, PLAAT3, UTRN, HSP90B1, TDG, DKK3, XCL1, ASCC3, CPT1A, ZBTB2, RPA3, CD74, TMPO, LDHB, JAK1, PCNA, LIMS1, ANP32E, CEBPD, CSRNP1, HMGN2, ACYP1, GOLIM4, PPP1R10, ZBTB1, LAT2, MAP2K7, PDCD4, CD44, MYADM, HSP90AA1, SH2D1B, GLIPR2, IL18RAP, ITGAX, TLE4, SKAP2, MACROH2A1, GPR141, NFKBID, FOS, CCNB2, PRSS23, CXXC5, TMEM123, PARP9, CKS2, ZBTB16, PECAM1, PIK3R1, RPLP0, AQP3, ATP2B4, ADRB2, RIF1, FYB1, RPS19, HSPA1B, CALM3, CHD8, LEF1, MAN1A2, HBA2, RESF1, NCR1, CCL4, TMIGD2, SMARCA2, EOMES, CTNNB1, TNFSF10, SPPL2A, MACF1, AREG, JUNB, ADGRG1, RPS2, HIPK1, CEP290, FEN1, HELZ, FHL3, DUT, ZWINT, TNFRSF18, IL18R1, PPDPF, RNF19A, ALOX5AP, CDK12, SLC25A51, NAMPT, DIPK2A, SRSF3, PRDM11, MEF2D, PCLAF, SPATA13, VIM, RPLP1, STK10, CKS1B, ABI3

Column: 41698_2022_300_MOESM3_ESM.xlsx-ST_7-Unnamed_1
Caption: and visualized using the uniform manifold approximation and projection (UMAP) algorithm (Fig. 1a, Table **S3_ST.1**)  Supp Data
Genes (134): TNFSF12, MIF, COL19A1, CCR8, CD70, CSF1R, HLA-DPA1, COL9A3, CLEC2B, CD160, DPP4, CXCR3, PTPRC, FN1, PECAM1, CD72, MERTK, ICAM4, IL15, CXCL8, VEGFA, PDCD1, COL6A2, CD40, CXCR2, CCR6, APP, FAM3C, CCR10, CXCL2, PGRMC2, CCL3L3, ICAM1, COL6A3, CD28, CD55, HGF, SPN, CD200, HLA-B, ALOX5, KIR2DL3, CCL3, CXCL12, FCGR2A, LAIR1, ICAM3, TNFSF10, VCAM1, LGALS9, NRP2, GPR25, CXCL3, HLA-C, TNFRSF10A, BTLA, CD52, LTBR, CCL5, HLA-E, CSF2RA, NCR3, IL1B, CCL2, TIGIT, HLA-F, HLA-DPB1, TNFRSF1A, FPR3, NRG1, CD6, TNFRSF10B, CXCL13, CXCL1, SEMA4A, LAMP1, CD48, SELL, CXCR6, CCR1, CSF2, SPP1, FCER2, TNFRSF17, IFNG, CD74, CSF1, CD99, CCR2, CD226, GRN, KLRB1, C5AR1, PLXNB2, CD27, C3, ANXA1, TFRC, TNF, CTLA4, TNFRSF8, FAS, AXL, TGFB1, TNFSF14, CD1D, ICAM2, FLT3, TNFSF13, CCL4, CD40LG, HLA-A, FPR2, CEACAM1, CD44, CD47, TNFRSF13B, ADGRG5, NRP1, MDK, TNFSF4, COPA, PPBP, CADM1, PLAUR, SIRPA, LTA, TNFSF9, COL9A2, CRTAM, SEMA7A, CXCL10, PLXNC1, NAMPT

Column: 41698_2022_300_MOESM3_ESM.xlsx-ST_7-Unnamed_2
Caption: and visualized using the uniform manifold approximation and projection (UMAP) algorithm (Fig. 1a, Table **S3_ST.1**)  Supp Data
Genes (132): CCL18, RPS19, SLC1A5, CCR1, KLRF1, GAS6, KIR2DL1, RETN, SEMA4C, CD244, CXCL9, IL1RN, LTBR, HBEGF, TNFRSF14, CR2, GRN, FLT3LG, CD200R1, HAVCR2, ADGRG5, SLC7A1, CCL20, FPR1, CD47, CD40LG, IL15, COLEC12, CCL8, SORL1, COPA, IL15RA, IL10, RIPK1, CNR2, CD44, CCL28, TNFRSF17, CSF2, SEMA7A, ALB, MICA, MS4A4A, FPR3, SPN, TNFRSF1A, CXCL16, APP, IL1B, HEBP1, VEGFA, TGFBR3, SIRPG, LRP1, CD209, CXCR5, AREG, TNFRSF25, FAS, FAM3C, IL18, ADGRE5, FASLG, CD70, NRG1, CADM1, CD177, CXCR3, ADRB2, LILRB1, ALCAM, TNFRSF4, SIGLEC1, NECTIN2, CLEC2D, BAG6, CCR4, SELPLG, LCK, CXCR2, PTGER4, IDE, TNFSF13, TNFSF9, SIGLEC10, VSTM1, CCL4L2, KLRC2, MRC1, CSF1, CCR2, CXCR4, C3AR1, ALOX5AP, P2RY6, LILRB4, SORT1, FPR2, MIF, TNFRSF12A, PLXND1, ITGAL, CCR8, KIR2DL3, FLT1, TNFSF10, CD80, TNFSF13B, ICOS, LILRB2, CD38, CCR10, SIRPA, KLRK1, MICB, LSR, CAMP, HLA-E, KLRC1, TNFRSF9, TNFSF8, KIR3DL1, CXCL6, PILRA, KIR3DL2, CXCL12, SEMA4D, CSF1R, LTB, GPRC5D, CD86, DPP4

Column: 41698_2022_300_MOESM3_ESM.xlsx-ST_14-Differentially_expressed_genes_for_the_clusters_of_exhuasted_CD8_T_cells_related_to_Figure_5
Caption: and visualized using the uniform manifold approximation and projection (UMAP) algorithm (Fig. 1a, Table **S3_ST.1**)  Supp Data
Genes (340): S100A9, CALM3, TXNDC17, PLK1, C21orf58, XBP1, ESCO2, TSC22D1, LCN2, MAD2L1, KRT8, IFIT3, HMGB3, KIF11, IGFBP7, MKI67, CDCA3, ITGA4, LYZ, EPSTI1, SHMT2, TNFSF10, PFN1, H3C3, ZFP36, LMNB1, APOBEC3C, H4C8, ENO1, DUT, HYI, VDR, RCAN1, CDC45, CCNE2, C1orf162, ASPM, FLOT1, BRCA2, MATK, UCP2, MTSS1, CHEK1, ANXA5, PDCD1, NEIL3, TNIP3, KPNA2, ACTB, KIR2DL4, SPP1, ISG20, GALNT2, ADGRE5, HERC5, IDH2, MAP2K3, TUBB4B, PTTG1, H2AC13, PCLAF, CLSPN, LYST, ATAD2, KRT81, HJURP, CD28, APOC1, CENPE, CHN1, MT-ND6, GZMM, TPI1, CENPW, H4C6, H3C10, SARDH, HLA-DPA1, RNASE1, FTH1, PDLIM4, VSIR, LAG3, RRM2, AREG, NQO1, CENPF, GMNN, PLSCR1, FANCI, HSP90AA1, CCNA2, NAMPT, FBXO5, RSAD2, G0S2, GZMH, CEP78, BEX3, ANKRD36C, BARD1, HSPE1, IL17A, TXN, CD68, KIF23, HLF, NCAPH, TUBA1A, STMN1, GZMB, CLIC3, MCM5, TPST2, IFI27, KLRC3, TAGLN2, UBE2C, TPM4, IFITM1, CCNB1, TROAP, PI3, NRM, HSH2D, GRN, IFI44L, H1-3, GZMK, NME2, SPINK1, OASL, KIF20B, ZBP1, H2AC16, CCL4L2, CKLF, MCM7, HELZ2, COTL1, GLA, RPS8, YWHAH, HLA-DRB1, H2AC14, HMGA1, PSME2, TPX2, LGALS1, DNAJA1, CDCA8, SGO1, NCAPG, IER2, EFNA1, CTSH, CENPM, S100A10, H3C2, NUSAP1, PKMYT1, TUBA4A, CDCA5, IFI16, TK1, CD38, GAPDH, AURKB, MCM6, RACGAP1, UBE2T, ISG15, SKA3, IFI6, GBP1, PDK4, DYNLL1, SMC4, CLU, LY6E, SERPINA1, H2AC12, RANBP1, POFUT4, CXCL13, SERPINF1, HLA-DRA, KRT19, SKAP2, EZH2, CCL20, ZWINT, LUM, OAS1, LMCD1, CD7, IRF7, SRGAP3, DEK, CDCA7, IFIT1, OAS3, SPOCK2, ASF1B, HLA-DQB1, NR3C1, MRPL10, SAT1, S100B, CSTA, CLIC1, RPS27L, CDKN3, CD74, GSTP1, CD200, RBBP8, STAT1, CKS2, SLC25A5, S100A8, H4C3, LDHB, EIF2AK2, CCL5, TNFRSF18, BIRC5, CENPA, APOBEC3G, MYO7A, CST3, KNL1, TRIM22, PPM1N, EGR1, XAF1, GGH, AURKA, VIM, FEN1, CD8B, GINS2, PCNA, MX1, DHFR, CCNB2, SELL, DLGAP5, BCL2A1, LAYN, HNRNPLL, CDKN2D, GTSE1, LGALS9, NCOR2, KIF20A, FCER1G, ZNF683, PARP9, IFI44, DYNC2I2, HLA-DQA1, LDHA, SGO2, MGP, ARL6IP1, TPT1, CST7, ASB2, SMC2, USP18, IL18, TUBB, PHF19, BST2, NUF2, CDC20, ZBED2, TUBA1B, ACTG1, MCM2, HMGN2, GBP5, SH2D1A, ABLIM1, KRT86, CCL4, IFI35, TIGIT, TYMS, RGS10, TCF19, PTMS, APOE, HMGB2, MYO1E, IGFBP6, CCL2, H1-4, H1-5, TUBB1, CFL1, IGFLR1, CKAP2, CDK1, KIF14, PRF1, SPC24, KRT18, SLC25A51, H2AC11, UHRF1, AGR2, KIFC1, UGP2, CTNNA1, RNASEH2A, CKS1B, CDC6, RNF213, CD244, ITM2A, MCM3, CKAP5, CMTM6, FABP5, MX2, H2AZ1, PCSK1N, CARHSP1, KLRD1, CXCL8, CCDC167, SQLE, HLA-DRB5, TNFSF4, CD8A, RAD51AP1, CKAP2L, SH2D2A
